Paper: PMC12344198
Gene lists read by software from the paper's tables and supplementary files (Rummagene). Names were converted to human gene symbols, whatever the organism studied; row order is not kept.

Column: mmc1.docx-0-Target
Genes (10): RUNX2, BGLAP, MAP1LC3B, SIRT1, IL10, GAPDH, IL6, TFAM, MAP1LC3A, CDKN2A
